Source: Rummagene, which extracts columns of genes from supplementary tables. Genes are given as human symbols even where the study used another organism, and not in the table's order.

Genes (791): A2M, ABCB1, ABCC4, ABI1, ABR, ABRAXAS2, ACOT7, ACSL4, ACTB, ACTG1, ACTN4, ADAM10, ADAM15, ADAM17, ADD1, ADGRL2, AFM, AFP, AGFG1, AGRN, AHNAK2, AHSA1, AIDA, AK1, AKR1B1, ALB, ALCAM, ALDH1A3, ALDOB, AMBP, ANLN, ANO6, ANPEP, ANXA11, ANXA4, ANXA6, ANXA7, AP2B1, AP2M1, APOBEC3C, APRT, ARCN1, ARF4, ARF5, ARF6, ARG1, ARHGAP17, ARHGAP18, ARHGEF2, ARHGEF7, ARL1, ARL2, ARRDC1, ATG3, ATOX1, ATP11C, ATP1A1, ATP1B1, ATP1B3, ATP2A2, ATP2B1, ATP2B4, ATP2C1, ATP6V1B2, ATP6V1E1, ATXN10, AXL, AZGP1, BAG2, BAG3, BAIAP2, BAX, BCAT1, BMP1, BOLA2B, BRK1, BROX, C1orf226, C4A, C6orf163, CAB39, CACNA2D1, CADM1, CADM4, CALML5, CALU, CANX, CAP1, CAPG, CAPN7, CAPZB, CASK, CASP14, CASP3, CC2D1A, CC2D1B, CCDC175, CCDC50, CD109, CD151, CD276, CD2AP, CD320, CD46, CD47, CD55, CD58, CD59, CD63, CD70, CD81, CD82, CD9, CD99, CD99L2, CDC42BPB, CDC42SE1, CDC50A, CDCP1, CDH19, CDH2, CDIPT, CDK1, CDK5, CEMIP2, CEP55, CFL1, CHMP1B, CHMP2A, CHMP2B, CHMP4A, CHMP4B, CHMP5, CHMP6, CLDND1, CLEC3B, CLIC4, CLTA, CLTB, CMPK1, CNDP2, CNOT1, CNP, COL12A1, COPE, COPS6, CORO1B, COTL1, CPA4, CPD, CPNE3, CPNE8, CRK, CRKL, CSNK1G3, CSPG4, CSRP1, CSTB, CTNNA1, CTNNB1, CTNND1, CTSD, CTTN, CXADR, CYBRD1, CYFIP2, CYSTM1, DAG1, DBI, DBN1, DBNL, DCBLD2, DCUN1D3, DCXR, DDAH1, DDT, DIP2B, DIP2C, DLG1, DLGAP4, DNAJA1, DNAJA2, DNAJB6, DNAJC2, DNAJC7, DNASE1L1, DOHH, DPM3, DSG1, DSG2, DSP, DSTN, DTNA, DTX2, DTX3L, DUSP12, EEF1A1, EEF1D, EFHD2, EFR3A, EGFR, EHBP1L1, EHD1, EHD2, EHD4, EIF1, EIF2B1, EIF3M, EIF4EBP1, EIF4H, EIF5, EIF5A, ELOC, EMB, EMILIN1, ENAH, ENG, EPB41L1, EPB41L2, EPB41L3, EPHA2, EPHA3, EPHB1, EPHB2, EPHB4, EPN1, EPS15, EPS15L1, EPS8, EPS8L2, ERBB2, ERBIN, ERLIN2, EVA1A, EVA1B, EXOC2, EXOC3, EXOC8, EZR, F5, FABP5, FAM234A, FARP1, FAS, FAT1, FERMT1, FERMT2, FIBP, FKBP1A, FLG2, FLOT1, FMNL1, FMNL2, FMNL3, FSCN1, FTH1, FZD1, FZD2, FZD6, FZD7, G6PD, GAP43, GAPDH, GART, GBE1, GC, GDI2, GGCT, GIPC1, GLG1, GLIPR2, GLOD4, GLRX3, GNA11, GNA13, GNAI1, GNAI2, GNAI3, GNAO1, GNAQ, GNAS, GNB1, GNB2, GNG10, GNG12, GNG5, GOLGA7, GOLGA7B, GOLM2, GPRC5A, GPRC5B, GRB2, GSPT1, GULP1, HAPLN1, HBA2, HEBP1, HEYL, HFE, HGS, HLA-C, HLA-DPB1, HLA-DRA, HLA-DRB3, HMOX1, HOMER3, HSD17B12, HSP90AA1, HSPA1L, HSPA5, HSPA8, HSPB1, HSPE1, HSPG2, IFITM3, IGF1R, IGF2R, IGSF3, IGSF8, IKBKE, IL13RA2, IL1RAP, ILK, IMPDH2, IQGAP1, IRS2, IST1, ITGA1, ITGA2, ITGA3, ITGA4, ITGA6, ITGAV, ITGB1, ITGB3, ITGB4, ITGB5, ITIH1, ITIH2, JAM3, JPT1, JUP, KCNN4, KCTD3, KDSR, KIAA0040, KIF14, KIF1B, KIF23, KIF2A, KIRREL1, KLC2, KPNA2, KRAS, KRT14, KRT16, KRT17, KRT5, KRT6A, KTN1, L1CAM, LAMA4, LAMB1, LAMC1, LAMP1, LAP3, LASP1, LGALS1, LGALS3BP, LGALS7B, LHFPL2, LIMS1, LIN7C, LLGL1, LMAN1, LPCAT1, LRRC57, LRRC8A, LSM4, LTBR, LTF, LUM, LYN, MACF1, MAP2K1, MAP4K4, MAPK1IP1L, MAPRE2, MARCKSL1, MARK2, MASP1, MBLAC2, MDH1, MEAK7, MELTF, MFGE8, MICALL1, MID1, MIEN1, MIF, MINK1, MITD1, MMP14, MPZL1, MSN, MT2A, MTAP, MTPN, MVB12A, MVP, MYL6, MYO1B, MYO1C, MYO1E, NANS, NAP1L4, NAPA, NAPG, NCS1, NECTIN2, NECTIN3, NEDD4L, NEDD8, NEXN, NF1, NFKB2, NFRKB, NGFR, NHERF1, NHERF2, NHS, NIBAN1, NIBAN2, NID1, NIT1, NME1, NME2, NOLC1, NOS1AP, NOTCH1, NOTCH2, NPTN, NRAS, NRP1, NRP2, NT5E, NTPCR, NUBP1, NUBP2, NUTF2, OAT, OPTN, OSBP, OSBPL10, OTUB1, OTUD7B, P4HB, PAAF1, PACSIN2, PACSIN3, PAFAH1B2, PAG1, PAK2, PALS2, PBDC1, PCBP1, PCDH1, PCDHGC3, PDCD10, PDCD6, PDCD6IP, PDGFC, PDLIM4, PDLIM5, PEA15, PEF1, PFDN2, PFDN4, PFN1, PFN2, PGLYRP2, PGM3, PHACTR4, PHLDA3, PHPT1, PI4KA, PICALM, PIP5K1A, PITPNA, PLAUR, PLCB3, PLCB4, PLD2, PLEKHO2, PLPP2, PLSCR1, PLSCR3, PLXNA1, PLXNB2, PPARD, PPFIA1, PPFIBP1, PPIA, PPP1CB, PPP1CC, PPP1R18, PPP1R7, PPP2R1A, PRDX1, PRDX2, PRDX5, PRKAA1, PRKAG1, PRKCA, PRKCI, PRKCSH, PRNP, PROSER2, PSAT1, PSMA2, PSMA4, PSMA5, PSMB1, PSMB4, PSMC5, PSMD11, PSMD8, PTGES3, PTGFRN, PTPN1, PTPRG, PTPRJ, PTPRK, PTX3, PXN, PYGM, RAB10, RAB11B, RAB13, RAB1A, RAB22A, RAB34, RAB35, RAB38, RAB4A, RAB5C, RAB6D, RAB8A, RACGAP1, RAD23A, RAD23B, RALA, RALB, RAN, RAP1A, RAP1B, RAP2B, RAP2C, RASA3, RASAL2, RDX, RELL1, RFTN1, RHOF, RHOG, RNH1, ROBO1, RP2, RPL14, RPL18A, RPL28, RPL35A, RPL36, RPN1, RPN2, RPS12, RPS16, RPS24, RPS27A, RPS7, RRAS, RRAS2, RRM2B, RTN3, RWDD4, S100A11, S100A13, S100A16, S100A2, S100A4, S100A6, S1PR2, SCAMP3, SCARB1, SCRIB, SCRN1, SCYL2, SDC2, SDCBP, SEMA3B, SEMA3C, SEMA4C, SEPTIN11, SEPTIN2, SEPTIN8, SERINC3, SERINC5, SERPINB6, SERPINB8, SERPINC1, SERPINF2, SF3B4, SF3B5, SFN, SH3BGRL3, SH3BP4, SH3GL1, SH3KBP1, SH3PXD2B, SHISA4, SIRPA, SLAIN2, SLC12A2, SLC12A7, SLC14A1, SLC16A10, SLC16A3, SLC1A4, SLC1A5, SLC20A1, SLC20A2, SLC23A2, SLC26A2, SLC26A6, SLC29A1, SLC2A3, SLC30A7, SLC35B2, SLC38A1, SLC38A2, SLC39A10, SLC39A14, SLC39A6, SLC3A2, SLC43A3, SLC44A1, SLC4A7, SLC52A2, SLC5A3, SLC5A6, SLC6A8, SLC7A1, SLC7A11, SLC7A5, SLC7A6, SLCO3A1, SLCO4A1, SLK, SLPI, SMAD3, SMAGP, SMURF1, SMURF2, SNAP23, SNF8, SNTB1, SNTB2, SNX6, SPAG1, SPANXB1, SPARC, SPART, SPOCK1, SPRR2D, SPRY4, SRC, SRGAP2, SRI, SRPRB, SRPX, ST13, STIP1, STK10, STK24, STK26, STOM, STOML3, STON2, STRA6, STX2, STX4, STX6, STXBP1, STXBP3, SUSD5, SV2A, SVIP, SYNGR2, TAGLN2, TANC1, TAOK1, TAX1BP3, TBC1D10B, TBC1D24, TF, TGFA, TIMP3, TINAGL1, TIPRL, TJP1, TJP2, TKFC, TLN1, TM4SF1, TM9SF2, TMA7, TMBIM1, TMED10, TMED2, TMED4, TMED7, TMED9, TMEM109, TMEM132A, TMEM33, TMEM43, TMEM51, TMEM9, TNC, TNFAIP2, TNFAIP3, TNFRSF10A, TNS3, TPI1, TPM1, TPM3, TRIM25, TRIP10, TRIP6, TRMT112, TSG101, TSPAN14, TSPAN3, TSPAN31, TSPAN4, TSPAN6, TSPAN9, TTLL6, TTYH3, TUBB6, TWF1, TWF2, TXN, TXNDC17, TYMS, U2AF1, UBA1, UBE2L3, UBE2V2, UBTD1, UBTD2, UBXN1, UCHL3, USP5, UTRN, VASP, VGF, VPS28, VPS36, VPS37B, VPS37C, VPS4A, VPS4B, WASF2, WASL, WDR1, WNT5A, YES1, YIF1B, YKT6, YTHDF3, YWHAB, YWHAE, YWHAG, YWHAH, YWHAQ, YWHAZ, ZC3HAV1, ZDHHC5, ZPR1, ZYX
Column: 41467_2023_42248_MOESM4_ESM.xlsx-Fig_2k-Unnamed_2
Caption: Source Data

Paper: PMC10582105
